Paper: PMC4636226 (part 14 of 18)
Source: Rummagene, which extracts columns of genes from supplementary tables. Genes are given as human symbols even where the study used another organism, and not in the table's order.

Column: pone.0141171.s004.xls-Genes_UP_mRNA-Unnamed_9
Genes (1610): AAGAB, AAMP, AARS1, ABCF2, ABHD12, ABHD17A, ABI3, ABRACL, ACAA1, ACAA2, ACADM, ACAT1, ACO2, ACOT8, ACP5, ACSL5, ACSS1, ACTL6A, ACTN4, ACTR2, ACTR3, ADA, ADA2, ADAM10, ADAP1, ADAR, ADGRE5, ADGRG1, ADIPOR2, ADISSP, ADSL, AGA, AGK, AGPAT3, AGTRAP, AHCY, AHCYL1, AHSA1, AIDA, AIFM1, AK2, AKR1A1, AKR7A2, AKT1, ALDH18A1, ALDH9A1, ALDOA, ALG1, ALG3, ALG5, ALG8, ALOX5AP, ANAPC11, ANAPC16, ANAPC5, ANP32A, ANP32E, ANTKMT, ANXA1, ANXA2, ANXA4, ANXA5, ANXA6, AOAH, AP1B1, AP1S1, AP1S2, AP2A1, AP2B1, AP2M1, AP2S1, AP3S1, AP3S2, APEH, APLP2, APMAP, APOBEC3C, APOBEC3G, APOBR, APOL1, APOL2, ARF3, ARF5, ARFGAP3, ARHGAP30, ARL2, ARL5A, ARL6IP1, ARL6IP5, ARL6IP6, ARLN, ARMC6, ARPC1B, ARPC2, ARPC3, ARPC4, ARPC5, ARPC5L, ARRB1, ARRB2, ASAH1, ASCC1, ASH2L, ATG3, ATIC, ATOX1, ATP13A2, ATP13A3, ATP1A1, ATP1B3, ATP2B4, ATP5F1A, ATP5F1B, ATP5F1C, ATP5F1D, ATP5F1E, ATP5MC1, ATP5MC2, ATP5MC3, ATP5ME, ATP5MF, ATP5MK, ATP5PB, ATP5PD, ATP5PF, ATP6AP2, ATP6V0B, ATP6V0D1, ATP6V0E1, ATP6V0E2, ATP6V1D, ATP6V1F, ATPAF1, ATXN10, AURKAIP1, AZI2, B3GNT2, B4GALT3, BABAM1, BABAM2, BACC1, BAG1, BANF1, BATF, BAX, BCL2A1, BCL2L1, BCL2L12, BCL2L13, BID, BIN1, BIN2, BLOC1S1, BLVRA, BOLA3, BORCS7, BORCS8, BRI3, BRK1, BSG, BST2, BTN3A2, BZW2, C12orf75, C19orf12, C19orf25, C1GALT1, C1QBP, C1orf162, CACYBP, CALCOCO2, CALHM6, CALM2, CALM3, CALR, CANX, CAP1, CAPG, CAPN1, CAPN2, CAPNS1, CAPZA1, CAPZB, CARD16, CARHSP1, CASP1, CASP4, CASP6, CASP7, CAST, CAT, CBFB, CBR1, CBX1, CCDC107, CCDC124, CCDC167, CCDC32, CCDC85B, CCDC90B, CCDC92, CCT3, CCT5, CCT6A, CCT7, CD164, CD2, CD244, CD27, CD300A, CD320, CD38, CD3D, CD3E, CD3G, CD48, CD52, CD53, CD63, CD68, CD74, CD79B, CD81, CD8A, CD8B, CD8B2, CD96, CDC25B, CDC26, CDC42, CDC42EP3, CDK2AP1, CDK2AP2, CDK4, CDKN1C, CDKN2D, CENPB, CENPX, CERKL, CERS2, CERS4, CFAP298, CFAP97, CFD, CFDP1, CFL1, CFLAR, CFP, CHCHD1, CHCHD10, CHCHD2, CHCHD3, CHCHD5, CHI3L2, CHID1, CHMP2A, CHMP4A, CHMP4B, CHMP5, CHMP6, CHP1, CHST11, CHST12, CHST2, CHTF8, CIAO2A, CINP, CKLF, CKS1B, CKS2, CLEC2B, CLIC3, CLN6, CLNS1A, CLPP, CLPTM1L, CLSTN3, CLTB, CMAS, CMC1, CMC2, CMPK2, CMSS1, CMTM3, CMTM6, CNDP2, CNIH1, CNN2, CNPY2, CNPY3, COA3, COA4, COA6, COA8, COASY, COG4, COMMD1, COMMD3, COMMD3-BMI1, COMMD4, COMMD7, COMMD8, COMT, COPA, COPB2, COPE, COPS6, COPS9, COPZ1, COQ4, CORO1A, CORO1B, COTL1, COX11, COX14, COX16, COX5A, COX5B, COX6A1, COX6B1, COX6C, COX7A2L, COX8A, COXFA4, CPNE3, CPQ, CPSF3, CREB3, CREBL2, CRELD2, CRLS1, CRTAP, CSF1R, CSK, CSRP1, CST3, CST7, CSTB, CTBS, CTDNEP1, CTNNBL1, CTSA, CTSB, CTSC, CTSD, CTSH, CTSS, CTSW, CTSZ, CUEDC2, CUL4A, CUX1, CWC27, CX3CR1, CXXC5, CYB561A3, CYB5A, CYB5B, CYB5R4, CYBA, CYBC1, CYC1, CYP4V2, CYRIB, DACT1, DAD1, DAP, DAPK3, DARS1, DBI, DBNL, DCAF11, DCAF13, DCK, DCPS, DCTD, DCTN1, DCTN2, DCTN3, DCTPP1, DDB1, DDOST, DDRGK1, DDT, DDX41, DDX46, DDX60, DECR1, DEK, DEMA1, DENND2D, DENR, DERA, DEXI, DGUOK, DHFR, DHRS4, DHRS7, DIAPH1, DMAC1, DNAJB11, DNAJC1, DNAJC10, DNASE2, DNPH1, DOK2, DPM2, DPP3, DPP4, DPY30, DRAP1, DSTN, DTX3L, DTYMK, DUSP22, DUSP23, DUT, DYNC1I2, DYNC1LI1, DYNLL1, DYNLRB1, EAF2, EBNA1BP2, EBPL, ECH1, ECHDC1, ECHS1, ECI1, EDEM2, EEF1E1, EFCAB14, EFHD2, EFTUD2, EGLN1, EID1, EIF2AK1, EIF2AK2, EIF2S1, EIF2S2, EIF2S3, EIF3I, EIF3J, EIF4E3, EIF4EBP2, EIF6, ELAVL1, ELF4, ELOB, ELOF1, ELOVL1, ELP6, EMC4, EMP3, ENO1, ENO3, ENSA, ENY2, EPRS1, EPS15, EPSTI1, ERAP1, ERAP2, ERGIC1, ERGIC2, ERH, ERP29, ERP44, ESYT1, ESYT2, ETFA, ETFB, ETHE1, EVI2B, EXOSC1, EXOSC5, FABP5, FAM110A, FAM120A, FAM162A, FAM174C, FAM204A, FAM89B, FARSA, FARSB, FAS, FBH1, FBXL8, FBXO6, FBXW5, FCER1G, FCGR3A, FCGR3B, FCN1, FCRL3, FCRL6, FDFT1, FDPS, FERMT3, FGFBP2, FGFR1OP2, FGL2, FGR, FH, FIBP, FKBP11, FKBP1A, FKBP2, FKBP3, FLI1, FLOT2, FOXN2, FTL, G6PC3, GABARAP, GALM, GALNT2, GANAB, GAPDH, GART, GATD3, GBP1, GBP2, GBP4, GBP5, GCH1, GDE1, GDI2, GEMIN7, GET3, GFER, GFUS, GGCT, GHDC, GHITM, GIMAP2, GIMAP4, GIMAP6, GLB1, GLIPR1, GLIPR2, GLMP, GLO1, GLRX, GLRX3, GLRX5, GLT8D1, GLTP, GLYR1, GMDS, GMFG, GMPPA, GMPR2, GMPS, GNAI2, GNB1, GNB2, GNG2, GNG5, GNLY, GNPDA1, GNPTAB, GNS, GOT2, GPI, GPS1, GPX1, GRB2, GRHPR, GRK6, GRN, GSDMD, GSK3A, GSR, GSTK1, GSTM1, GSTO1, GSTP1, GTF3A, GTF3C6, GYS1, GZMA, GZMB, GZMH, GZMK, GZMM, H1-0, H1-10, H1-2, H2AC25, H2AX, H2AZ1, H2AZ2, H2BC12, H3-3A, HACD4, HADH, HADHA, HADHB, HAGH, HAT1, HAUS1, HCFC1R1, HCK, HCLS1, HCST, HDAC2, HDDC2, HDDC3, HDGF, HDGFL2, HDHD2, HDHD5, HDLBP, HELZ2, HENMT1, HERC5, HERC6, HEXB, HIGD1A, HIGD2A, HIKESHI, HINT2, HLA-B, HLA-C, HLA-DRB1, HLA-DRB5, HM13, HMGA1, HMGN2, HMGN4, HMOX1, HMOX2, HNRNPA2B1, HNRNPA3, HNRNPR, HOPX, HPF1, HPRT1, HPS3, HSD17B12, HSD17B4, HSP90B1, HSPA5, HSPA8, HSPD1, HTATIP2, IAH1, IARS2, IBTK, ICAM2, ICE2, ICMT, IDH2, IDH3A, IER3IP1, IFI16, IFI27, IFI27L2, IFI30, IFI35, IFI44, IFI44L, IFI6, IFIH1, IFIT1, IFIT3, IFIT5, IFITM1, IFITM2, IFITM3, IFNGR2, IFT25, IFT52, IGBP1, IGLL5, IL10RB, IL12RB1, IL2RA, IL2RB, IL2RG, IL32, ILK, ILRUN, IMPDH1, ING4, IPO4, IQGAP1, IRF2, IRF7, ISG15, ISG20, ISOC2, ITFG1, ITGA4, ITGAL, ITGAM, ITGB1, ITGB1BP1, ITGB2, ITGB7, ITM2C, ITPA, ITPK1, JCHAIN, JKAMP, JOSD2, JPT1, JTB, KARS1, KDELR1, KDELR2, KDSR, KHDRBS1, KIAA0040, KIAA0930, KIAA2013, KLF10, KLF6, KLHDC3, KLRD1, KLRF1, KLRG1, KLRK1, KRCC1, KRT1, KRTCAP2, LAG3, LAMP2, LAMP3, LAMTOR1, LAMTOR2, LAP3, LARS1, LASP1, LBHD1, LCMT1, LCP1, LCP2, LDHA, LGALS1, LGALS3, LGALS3BP, LGALS9, LIMS1, LIPA, LMAN1, LMAN2, LMO4, LPAR6, LPCAT1, LPXN, LRP10, LRRC41, LRRC61, LRRC8D, LSM1, LSM10, LSM12, LSM4, LSM5, LTA4H, LY6E, LY75, LYAR, LYN, LYPLA1, LYPLA2, LYRM1, LYZ, LZIC, M6PR, MACROH2A1, MAD2L1, MAD2L2, MAGED2, MAGOHB, MAN1A1, MAN2B2, MAP2K2, MAP2K3, MAPK1, MAPK9, MAPKAPK3, MARK2, MAT2B, MATK, MBD2, MCCC2, MCM3, MCM4, MCM5, MCRIP1, MCTS1, MDFIC, MDH1, ME2, MEA1, MED25, METTL5, MFF, MFHAS1, MFSD1, MGAT1, MGMT, MGST3, MICOS10, MITD1, MLEC, MLH1, MNAT1, MPC2, MPDU1, MPG, MPHOSPH6, MPV17, MRPL11, MRPL12, MRPL14, MRPL15, MRPL16, MRPL18, MRPL21, MRPL23, MRPL24, MRPL27, MRPL28, MRPL34, MRPL36, MRPL37, MRPL40, MRPL48, MRPL51, MRPL52, MRPS11, MRPS12, MRPS15, MRPS18C, MRPS31, MRPS33, MRPS34, MRPS5, MRPS6, MS4A7, MSN, MSRB1, MT1F, MT1X, MT2A, MTCH2, MTG1, MTHFD1, MTIF3, MTPN, MVP, MX1, MX2, MXRA7, MYCBP, MYD88, MYDGF, MYG1, MYL12A, MYL12B, MYL6, MYL6B, MYO1F, MYO1G, MZB1, NAA38, NABP2, NACC1, NADK, NAPA, NARF, NASP, NAXE, NBR1, NCAPD2, NCKAP1L, NDRG3, NDUFA1, NDUFA10, NDUFA11, NDUFA12, NDUFA13, NDUFA2, NDUFA7, NDUFA8, NDUFA9, NDUFAB1, NDUFAF2, NDUFAF3, NDUFB1, NDUFB10, NDUFB2, NDUFB3, NDUFB5, NDUFB6, NDUFB7, NDUFB8, NDUFB9, NDUFC2, NDUFS4, NDUFS6, NDUFS7, NDUFS8, NEDD8, NEK7, NELFB, NGLY1, NHERF1, NHP2, NIBAN1, NICOL1, NIPSNAP1, NIT2, NKG7, NME1, NME1-NME2, NME2, NMI, NMRAL1, NNT, NOC2L, NOMO1, NOP10, NPC2, NPDC1, NPRL3, NPTN, NQO2, NRDC, NSFL1C, NSMCE1, NT5C, NT5C3A, NT5DC1, NTAN1, NTPCR, NUCB1, NUCB2, NUDT1, NUDT2, NUDT22, NUDT5, NUP42, NUTF2, OAS1, OAS2, OAS3, OASL, OAZ1, OAZ2, OCEL1, OGDH, OLA1, OPTN, ORC3, ORC4, ORMDL2, OS9, OSTC, OSTF1, OSTM1, OXCT1, P2RX5, P4HB, PA2G4, PAFAH1B3, PAICS, PAK2, PANK2, PAPSS1, PARK7, PARP1, PARP12, PARP16, PARP4, PARP9, PARVB, PATL2, PCBP1, PCCB, PCID2, PCK2, PCMT1, PCNA, PDAP1, PDCD10, PDCD2, PDCD5, PDCD6, PDE6D, PDHA1, PDIA3, PDIA4, PDIA6, PDLIM1, PDLIM2, PDS5A, PDXK, PEA15, PEF1, PEPD, PFDN1, PFDN4, PFKL, PFKP, PFN1, PGAM1, PGAM5, PGD, PGLS, PGM1, PHB1, PHF11, PHPT1, PI4K2B, PIGK, PIGP, PIGY, PIK3AP1, PIM1, PIN1, PIP4K2A, PITPNA, PITPNB, PKM, PLAAT4, PLAC8, PLEK, PLEKHF2, PLEKHJ1, PLGRKT, PLPBP, PLPP5, PLSCR1, PLSCR3, PMAIP1, PMVK, PNKD, PNP, POC1B, POLD2, POLD4, POLR2E, POLR2F, POLR2G, POLR2L, POMP, PPA1, PPA2, PPIA, PPIB, PPID, PPIE, PPIH, PPM1G, PPP1CA, PPP1CC, PPP1R14B, PPP1R7, PPP2CB, PPP2R5D, PPP3CB, PPP4C, PPP6R1, PPT1, PRAF2, PRCP, PRDM1, PRDX1, PRDX2, PRDX3, PRDX4, PRDX5, PRDX6, PREB, PRELID1, PRF1, PRKACA, PRKAG1, PRMT1, PRMT2IP, PRMT5, PRPS2, PRPSAP1, PRR13, PRR5, PRR5L, PRSS23, PSAP, PSENEN, PSMA2, PSMA3, PSMA4, PSMA5, PSMA6, PSMA7, PSMB1, PSMB10, PSMB2, PSMB6, PSMC3, PSMC4, PSMC5, PSMD1, PSMD10, PSMD13, PSMD14, PSMD2, PSMD4, PSMD8, PSMD9, PSME1, PSME2, PSME3IP1, PSMF1, PSMG1, PTDSS1, PTEN, PTGER2, PTGES3, PTGR3, PTMS, PTP4A2, PTPA, PTPN12, PTPN18, PTPN2, PTPN22, PTPN9, PTPRC, PTPRCAP, PTTG1, PYCARD, PYHIN1, QDPR, QTMAN, RAB10, RAB11A, RAB27A, RAB29, RAB37, RAB4B, RAB5B, RAB5IF, RABGAP1L, RAC2, RAD51C, RALB, RALBP1, RALY, RAN, RANBP1, RAP1A, RB1, RBBP4, RBBP7, RBCK1, RBIS, RBX1, RCC1, RDH11, RECQL, REEP5, RER1, RFC4, RFXANK, RGS19, RGS3, RHOA, RHOB, RHOC, RHOT1, RIGI, RINL, RNASEH2B, RNASEH2C, RNASEK, RNF130, RNF167, RNF181, RNF187, RNF213, RNF31, RNPEP, ROMO1, RPA1, RPA2, RPA3, RPL22L1, RPL23A, RPL26L1, RPN1, RPN2, RPP25L, RPS10-NUDT3, RPS27L, RPS6KA1, RPS6KA4, RPUSD3, RRAGC, RRAS, RRM2, RSAD2, RSU1, RTCB, RTF2, RTL8C, RTN3, RUFY1, RUVBL1, RUVBL2, RWDD4, S100A10, S100A11, S100A4, S100A6, S100A8, S100A9, S1PR5, SAE1, SAMD3, SAMD9, SAMD9L, SAMHD1, SAMM50, SAR1B, SARNP, SASH3, SCAMP2, SCAMP4, SCP2, SDF2L1, SDF4, SDHAF3, SDHB, SDHC, SDHD, SEC11A, SEC11C, SEC13, SEC23B, SEC31A, SEC61A1, SEC61B, SEC61G, SEL1L3, SELENOF, SELENOH, SELENOS, SELL, SELPLG, SEM1, SEPHS1, SEPTIN2, SEPTIN6, SEPTIN7, SERF2, SERGEF, SERPINA1, SERPINB1, SERPINB6, SET, SETD3, SF3A3, SFT2D1, SH2D3C, SH3BGRL, SH3BGRL3, SH3BP1, SH3BP5, SH3GLB1, SHFL, SHISA5, SHKBP1, SHMT2, SIDT2, SIGMAR1, SIL1, SIRPG, SIRT2, SIT1, SKA2, SKIC8, SKP1, SLA2, SLAMF6, SLAMF7, SLC25A11, SLC25A20, SLC25A46, SLC25A5, SLC35A4, SLC35B1, SLC35B2, SLC35D2, SLC38A10, SLC39A1, SLC39A3, SLC39A8, SLC40A1, SLC46A3, SLC50A1, SLC66A3, SLC71A2, SLX9, SMARCB1, SMIM11, SMIM20, SMIM29, SMIM30, SMS, SNAP23, SNAP29, SNAPIN, SND1, SNF8, SNRNP25, SNRPA, SNRPC, SNRPD3, SNX1, SNX14, SNX15, SNX17, SNX3, SNX32, SNX5, SNX6, SOAT1, SOD1, SP100, SP110, SP140, SPAG7, SPATS2L, SPCS1, SPCS2, SPG21, SPI1, SPN, SPON2, SPPL2A, SPRYD3, SPTLC2, SQOR, SREBF2, SRF, SRI, SRM, SRP14, SRPK1, SSBP1, SSBP4, SSNA1, SSR1, SSR3, SSRP1, SSU72, ST6GAL1, STAMBP, STARD3NL, STAT1, STAT2, STIP1, STK16, STK24, STK40, STMN1, STOM, STOML2, STRADB, STT3A, STX10, STX11, STX8, STXBP2, SUB1, SUCLG1, SUCLG2, SUGT1, SUMO2, SUPT4H1, SUZ12, SYNGR2, SYTL3, TADA3, TAF10, TAF12, TAGLN2, TALDO1, TANGO2, TAPBPL, TARS1, TATDN1, TAX1BP3, TBC1D1, TBC1D10B, TBCA, TBCB, TBX21, TCEA1, TCEAL8, TCTA, TESC, TEX264, TFDP1, TGFBR3, THAP4, THEMIS, THEMIS2, THOC6, THOC7, THOP1, TIFA, TIGIT, TIMM13, TIMM8B, TIMMDC1, TIMP1, TKFC, TLN1, TM7SF3, TM9SF2, TMBIM4, TMBIM6, TMCO1, TMED10, TMED2, TMED3, TMED9, TMEM101, TMEM106C, TMEM126B, TMEM141, TMEM147, TMEM14B, TMEM14C, TMEM160, TMEM179B, TMEM205, TMEM208, TMEM214, TMEM218, TMEM230, TMEM250, TMEM256, TMEM258, TMEM35B, TMEM59, TMEM87B, TMOD3, TMSB10, TMX1, TMX2, TNFRSF1B, TNFSF10, TNFSF12, TOR1A, TOR2A, TOR3A, TPD52L2, TPGS2, TPM3, TPP1, TPRKB, TPST2, TRADD, TRAF7, TRAFD1, TRAM1, TRANK1, TRAPPC1, TRAPPC3, TRAPPC5, TREX1, TRIM14, TRIM21, TRIM22, TRIM25, TRIM69, TRMT112, TRNAU1AP, TRPV2, TSC22D4, TSEN15, TSLIG1, TSPAN17, TSPAN31, TSPO, TSR3, TTC1, TTC38, TUBA1B, TUBA1C, TWF2, TXN, TXN2, TXNDC12, TXNDC15, TXNDC17, TXNDC5, TXNL1, TXNL4A, TXNRD1, TYMP, TYROBP, UAP1, UBA3, UBA5, UBB, UBE2A, UBE2E1, UBE2E3, UBE2J1, UBE2K, UBE2L3, UBE2L6, UBE2M, UBE2V1, UBE2V2, UBL5, UBL7, UBQLN4, UBR7, UBXN11, UCHL3, UCHL5, UCP2, UFC1, UFD1, UGP2, UNC119, UNC45A, UNC50, UNC93B1, UPP1, UQCC2, UQCR10, UQCRC1, UQCRFS1, UQCRH, UQCRQ, URM1, UROD, USB1, USO1, USP18, VAMP5, VAMP8, VASP, VAT1, VCL, VDAC1, VDAC3, VIM, VKORC1, VMP1, VPS26B, VPS26C, VPS29, VPS35, VPS35L, VPS36, VPS72, VRK3, VSIR, VTI1B, WARS1, WASHC3, WBP1L, WDR1, WDR11, WDR54, WDR77, WDR83OS, WRNIP1, WSB2, XAF1, XBP1, XPOT, XRCC1, XRCC5, XTBD1, YARS1, YBX1, YIF1A, YIF1B, YIPF1, YWHAE, YWHAH, YWHAQ, ZBP1, ZBTB7B, ZDHHC12, ZDHHC2, ZDHHC3, ZEB2, ZMAT5, ZNF106, ZNF512, ZNF524, ZNF664, ZNF688, ZNHIT1, ZNRD2, ZSWIM7, ZYX

Column: pone.0141171.s004.xls-Genes_UP_mRNA-Unnamed_10
Genes (1200): AAGAB, AAMP, AARS1, ABCF2, ABHD17A, ABI3, ABRACL, ACAA1, ACAA2, ACADM, ACAT1, ACD, ACOT8, ACP5, ACSL5, ACSS1, ACTL6A, ACTN4, ACTR2, ACTR3, ADA, ADA2, ADAM10, ADAP1, ADGRG1, ADRM1, AGA, AGFG1, AGFG2, AGK, AGTRAP, AHCYL1, AHSA1, AIFM1, AK2, AKR1A1, ALDH18A1, ALDH9A1, ALDOA, ALG1, ALG3, ALG8, ALOX5AP, ANAPC11, ANAPC16, ANAPC7, ANP32A, ANTKMT, ANXA2, ANXA4, ANXA5, ANXA6, AOAH, AP1B1, AP1S1, AP1S2, AP2A1, AP2B1, AP2M1, AP2S1, AP3S2, APEH, APMAP, APOBEC3C, APOBEC3G, APOBR, APOL1, APOL2, ARAP1, ARF3, ARFRP1, ARHGAP30, ARL2, ARL5A, ARL6IP5, ARL6IP6, ARMC6, ARPC1B, ARPC2, ARPC3, ARPC4, ARPC5, ARRB1, ARRDC3, ASAH1, ASCC1, ASH2L, ATG3, ATIC, ATOX1, ATP13A2, ATP13A3, ATP1A1, ATP1B3, ATP2B4, ATP5F1C, ATP5F1E, ATP5MC1, ATP5MC3, ATP5MF, ATP5MK, ATP5PB, ATP5PD, ATP5PF, ATP6V0B, ATP6V0D1, ATP6V0E1, ATP6V0E2, ATP6V1B2, ATP6V1D, ATP6V1F, ATPAF1, AZI2, BABAM1, BAG1, BANF1, BATF, BCL2L1, BCL2L12, BCL2L13, BID, BLOC1S1, BLVRA, BORCS8, BRK1, BSG, BST2, BTN3A2, BZW2, C12orf75, C19orf25, C1orf162, CACYBP, CALCOCO2, CALHM6, CALM3, CALR, CANX, CAP1, CAPG, CAPN1, CAPN2, CAPZA1, CAPZB, CARD16, CARHSP1, CASP1, CASP4, CASP6, CASP7, CAST, CAT, CBR1, CBX1, CCDC107, CCDC167, CCDC32, CCDC85B, CCDC90B, CCDC97, CCT3, CCT5, CCT6A, CCT7, CD244, CD27, CD320, CD38, CD3D, CD3G, CD53, CD63, CD68, CD74, CD79B, CD81, CD8A, CD8B2, CDC25B, CDC26, CDC42EP3, CDIP1, CDK2AP1, CDK2AP2, CDK4, CDKN1C, CERKL, CERS2, CERS4, CFAP298, CFD, CFDP1, CFL1, CFP, CHCHD1, CHI3L2, CHID1, CHMP2A, CHMP4A, CHMP5, CHP1, CHST12, CHST2, CHTF8, CIAO2A, CINP, CISH, CITED4, CKLF, CKS1B, CKS2, CLIC3, CLN6, CLNS1A, CLPP, CLPTM1L, CLSTN3, CMC1, CMPK2, CMSS1, CMTM3, CNDP2, CNN2, CNPY2, CNPY3, COA3, COA4, COA8, COASY, COG4, COMMD3, COMMD3-BMI1, COMMD4, COMMD8, COMT, COPA, COPB2, COPE, COPS5, COPS6, COPS7B, COPS8, COPZ1, COQ4, COQ9, CORO1A, COTL1, COX5A, CPNE3, CPSF3, CREB3, CREBL2, CRELD2, CRLS1, CSF1R, CSK, CSRP1, CST3, CST7, CSTB, CTSA, CTSC, CTSD, CTSH, CTSS, CTSW, CTSZ, CUEDC2, CUL4A, CUX1, CX3CR1, CXXC5, CYB561A3, CYB5A, CYB5B, CYBA, CYBC1, CYC1, CYRIB, DAD1, DAPK3, DBI, DBNL, DCAF11, DCAF13, DCPS, DCTN2, DCTPP1, DDB1, DDOST, DDX41, DDX60, DECR1, DEK, DEMA1, DENND2D, DENR, DERA, DEXI, DHFR, DHRS7, DIAPH1, DMAC1, DNAJB11, DNAJC1, DNAJC10, DNASE2, DNPH1, DOK2, DPM2, DPP3, DPY30, DRAP1, DSTN, DTX3L, DTYMK, DUSP23, DUT, DYNC1I2, DYNLL1, DYNLRB1, EAF2, EBNA1BP2, ECH1, ECHDC1, ECHS1, ECI2, EDEM2, EFCAB14, EFHD2, EFR3A, EFTUD2, EIF2AK2, EIF2S1, EIF2S2, EIF3I, EIF4EBP2, ELAVL1, ELF4, ELP3, ELP6, ENO1, ENO3, ENY2, EPRS1, EPSTI1, ERAL1, ERAP1, ERAP2, ERGIC1, ERGIC2, ERP44, ESYT1, ETFA, EXOC5, EXOSC1, EXOSC5, FABP5, FAM110A, FAM89B, FARSA, FARSB, FBH1, FBXL8, FBXO6, FBXW5, FCER1G, FCGR3A, FCGR3B, FCN1, FCRL3, FCRL6, FDPS, FERMT3, FGFBP2, FGL2, FGR, FH, FIBP, FKBP11, FKBP1A, FKBP2, FKBP3, FLI1, FLII, FTSJ3, G6PC3, GABARAP, GALM, GALNT2, GANAB, GAPDH, GART, GATD3, GBA2, GBP1, GBP2, GBP4, GCSAM, GDI2, GEMIN7, GET3, GGCT, GHITM, GIMAP1, GIMAP2, GIMAP4, GIMAP6, GLIPR1, GLIPR2, GLMP, GLRX, GLRX3, GLYR1, GMDS, GMPPA, GMPR2, GNAI2, GNB2, GNG2, GNG5, GNLY, GNPAT, GNPDA1, GNPTAB, GNS, GOT2, GPI, GPS1, GPX1, GRHPR, GRK6, GRN, GSDMD, GSK3A, GSR, GSS, GSTM1, GSTO1, GSTP1, GTF3C6, GYS1, GZMA, GZMB, GZMH, GZMK, H1-0, H1-10, H1-2, H2AC25, H2BC12, HACD4, HADH, HADHB, HAUS1, HCFC1R1, HCK, HCLS1, HCST, HDAC2, HDDC2, HDDC3, HDGFL2, HDHD2, HDHD5, HDLBP, HELZ2, HENMT1, HERC5, HERC6, HEXB, HIGD1A, HIKESHI, HINT2, HLA-C, HLA-DQA1, HLA-DRB1, HLA-DRB5, HM13, HMG20B, HMGN4, HMOX1, HMOX2, HNRNPA2B1, HNRNPR, HOPX, HPF1, HPRT1, HPS3, HSD17B4, HSP90B1, HSPA8, HSPD1, HTATIP2, IARS1, IARS2, IBTK, ICAM2, ICMT, ID2, IDH2, IER3IP1, IFI16, IFI27, IFI30, IFI35, IFI44, IFI44L, IFI6, IFIH1, IFIT1, IFIT3, IFITM1, IFITM2, IFITM3, IFT25, IGLL5, IL10RB, IL12RB1, IL2RB, IL2RG, IL32, ILK, IMPDH1, ING4, INTS8, IPO4, IQGAP1, IRF2, IRF7, ISG15, ISG20, ISOC2, ITGAL, ITGAM, ITGB1BP1, ITGB2, ITGB7, ITM2A, ITM2C, ITPA, JCHAIN, JPT1, KDELR1, KDELR2, KIAA0040, KIAA0930, KIAA2013, KLF10, KLF6, KLHDC3, KLRD1, KLRF1, KLRG1, KLRK1, KRCC1, LAG3, LAMP2, LAMP3, LAMTOR2, LAP3, LARS1, LASP1, LBHD1, LCP1, LDLRAP1, LGALS1, LGALS3, LGALS3BP, LGALS9, LIMS1, LIPA, LMAN1, LMAN2, LMO4, LPAR6, LPCAT1, LPXN, LRP10, LRRC41, LSM10, LTA4H, LY6E, LYN, LYPLA1, LYPLA2, LYRM1, LYZ, M6PR, MACROH2A1, MAD1L1, MAGED2, MAGOHB, MAN1A1, MAPK1, MAPK14, MAPKAPK3, MARK2, MARS1, MATK, MCCC2, MCM3, MCM4, MCM5, MCM7, MCTS1, MDH1, ME2, MEA1, MED16, MED25, METAP1, METTL5, MFSD1, MGAT1, MGST3, MITD1, MLEC, MLH1, MPDU1, MPG, MPHOSPH6, MPV17, MRPL12, MRPL14, MRPL18, MRPL24, MRPL28, MRPL34, MRPL37, MRPL48, MRPL51, MRPL52, MRPS11, MRPS26, MRPS31, MRPS34, MRPS6, MS4A7, MSL3, MSN, MSRB1, MT1F, MT2A, MTCH2, MTG1, MTHFD1, MTIF3, MVP, MX1, MX2, MXRA7, MYC, MYCBP, MYD88, MYDGF, MYL12A, MYL6, MYL6B, MYO1F, MYO1G, MZB1, NAA38, NABP2, NADK, NAGK, NAPA, NAPRT, NASP, NBR1, NCAPD2, NCKAP1L, NDUFA12, NDUFA7, NDUFA8, NDUFAF3, NDUFB10, NDUFB3, NDUFB5, NDUFB6, NDUFS6, NDUFS7, NDUFS8, NEDD8, NEK7, NELFB, NGLY1, NHERF1, NICOL1, NIT2, NKG7, NME1, NME1-NME2, NMI, NMRAL1, NNT, NOC2L, NOP10, NPDC1, NPTN, NQO2, NRDC, NSMCE1, NT5C3A, NTPCR, NUCB1, NUDT1, NUDT2, NUDT22, NUDT5, NUP42, NUTF2, OAS1, OAS2, OAS3, OASL, OAZ1, OAZ2, OCEL1, ODF2, OGDH, OMA1, ORMDL2, OSGEP, OSTC, OSTF1, OSTM1, OXCT1, P2RX5, P4HB, PA2G4, PAFAH1B3, PAICS, PANK2, PAPSS1, PARK7, PARP1, PARP12, PARP4, PARP9, PARVB, PATL2, PCID2, PCK2, PCMT1, PCMTD1, PCNA, PDAP1, PDCD2, PDCD6, PDE6D, PDHA1, PDIA4, PDIA6, PDLIM1, PDLIM2, PDS5A, PDXK, PEA15, PFKL, PFKP, PFN1, PGAM1, PGAM5, PGD, PGLS, PHB1, PHPT1, PIK3AP1, PIM1, PIP4K2A, PITPNA, PKM, PLAAT4, PLAC8, PLEK, PLEKHJ1, PLGRKT, PLPBP, PLSCR1, PMVK, PNKD, PNP, POC1B, POLD2, POLD4, POLR2E, POLR2G, POLR2L, PPIA, PPIB, PPID, PPIE, PPM1G, PPP1CA, PPP1R14B, PPP2CB, PPP2R5D, PPP4C, PPP5C, PPP6R1, PRCP, PRDM1, PRDX1, PRDX3, PRDX4, PRDX5, PREB, PRELID1, PRF1, PRKACA, PRKAG1, PRKDC, PRMT1, PRMT2, PRMT2IP, PRMT5, PRPS2, PRPSAP1, PRR13, PRR5, PRR5L, PRSS23, PRUNE1, PSAP, PSENEN, PSMA4, PSMA5, PSMA6, PSMA7, PSMB10, PSMB6, PSMC4, PSMC5, PSMD1, PSMD13, PSMD14, PSMD2, PSMD4, PSMD8, PSMD9, PSME1, PSME2, PSME3IP1, PSMF1, PSMG1, PTGER2, PTGR3, PTMS, PTP4A2, PTPA, PTPN18, PTPN9, PTPRC, PTPRCAP, PTTG1, PYCARD, PYHIN1, QDPR, RAB10, RAB27A, RAB29, RAB37, RAB4B, RAB5B, RAC2, RALB, RALBP1, RANBP1, RASAL3, RAVER1, RB1, RBBP4, RBBP7, RBCK1, RBM14, RBX1, RCC1, RDH11, RECQL, REEP5, RER1, RFC4, RFXANK, RGS19, RGS3, RHOA, RHOB, RHOC, RHOT1, RIGI, RINL, RMND5B, RNASEH2B, RNASEH2C, RNF130, RNF167, RNF181, RNF187, RNF213, RNF31, RNPEP, ROMO1, RPA1, RPA2, RPA3, RPN1, RPN2, RPP25L, RPS10-NUDT3, RPS27L, RPS6KA1, RPS6KA4, RPUSD3, RRAS, RRM2, RSAD2, RTF2, RTL8C, RTN3, RUFY1, RUVBL1, RUVBL2, S100A11, S100A4, S100A6, S100B, SAE1, SAMD3, SAMD9, SAMD9L, SAMHD1, SARS1, SASH3, SCFD1, SCP2, SDF2L1, SDHAF3, SDHC, SEC11A, SEC11C, SEC13, SEC23B, SEC61A1, SEC61B, SEL1L3, SELENOS, SELL, SELPLG, SEM1, SEPTIN2, SERPINA1, SETD3, SF3A3, SFT2D1, SH2D2A, SH2D3C, SH3BGRL, SH3BGRL3, SH3BP1, SHISA5, SHMT2, SIDT2, SIGMAR1, SIRPG, SIRT2, SIT1, SKA2, SKIC8, SLA2, SLAMF6, SLAMF7, SLC25A11, SLC25A20, SLC25A46, SLC35A4, SLC35B2, SLC38A10, SLC39A1, SLC50A1, SLC66A3, SLC71A2, SLX9, SMIM20, SMIM29, SMIM30, SMS, SNAP23, SNAP29, SNAPIN, SNF8, SNRNP25, SNX1, SNX14, SNX15, SNX17, SNX3, SNX32, SNX5, SOAT1, SP110, SP140, SPATS2L, SPCS1, SPCS2, SPI1, SPN, SPON2, SPOUT1, SPRYD3, SPTLC2, SQOR, SRF, SRI, SRM, SRSF1, SSBP1, SSNA1, SSR1, SSR3, SSRP1, ST6GAL1, STAMBP, STARD3NL, STARD5, STAT1, STAT2, STIP1, STK16, STK26, STK38, STK40, STMN1, STOM, STOML2, STRADB, STT3A, STX11, STXBP2, SUB1, SUCLG1, SUGT1, SUZ12, SYNGR2, SYTL3, TADA3, TAF12, TALDO1, TANGO2, TAPBPL, TARS1, TAX1BP3, TBC1D1, TBC1D10B, TBCA, TBCD, TBL3, TBX21, TCIRG1, TESC, TEX264, TFDP1, THEMIS2, THOC6, THOC7, TIGIT, TIMM13, TIMM8B, TIMMDC1, TKFC, TLN1, TM7SF3, TMBIM4, TMCO1, TMED9, TMEM106C, TMEM126B, TMEM141, TMEM147, TMEM14C, TMEM160, TMEM179B, TMEM208, TMEM214, TMEM218, TMEM230, TMEM250, TMEM258, TMEM35B, TMOD3, TMX1, TNFRSF1B, TNFSF10, TOP2B, TOR1A, TOR2A, TOR3A, TPD52L2, TPM3, TPP1, TPST2, TRADD, TRAF3IP3, TRAF7, TRAFD1, TRANK1, TRAP1, TRAPPC1, TRAPPC3, TRAPPC5, TREX1, TRIM14, TRIM22, TRIM25, TRIM69, TRMT112, TRMT2A, TRNAU1AP, TRPV2, TSC22D4, TSLIG1, TSPAN17, TSPAN31, TTC1, TTC38, TUBA1B, TWF2, TXN, TXN2, TXNDC12, TXNDC15, TXNDC17, TXNDC5, TYMP, TYROBP, UBA3, UBA5, UBE2A, UBE2J1, UBE2L6, UBE2V1, UBL5, UBL7, UBR7, UCHL5, UCP2, UFD1, UGP2, UNC119, UNC45A, UNC50, UNC93B1, UQCC2, UQCR10, UQCRC1, UQCRH, USB1, USO1, USP18, UTP6, VAMP5, VAMP8, VASP, VCL, VDAC3, VIM, VKORC1, VMP1, VPS16, VPS26B, VPS35, VPS35L, VPS36, VPS72, VRK3, VSIR, VTI1B, WARS1, WASHC3, WBP1L, WDR1, WDR11, WDR18, WDR77, WRNIP1, XAF1, XRCC1, XRCC5, YARS1, YIF1A, YIF1B, YIPF1, YWHAH, YWHAQ, ZBP1, ZBTB7B, ZMAT5, ZNF524, ZNHIT1, ZYX
